Paper: PMC8066172
Source: Rummagene, which extracts columns of genes from supplementary tables. Genes are given as human symbols even where the study used another organism, and not in the table's order.

Column: animals-11-01022.nxml--Items
Caption: Total phenols, flavonoids, and antioxidant activity were estimated according to El-Hadary and Taha [6] (**Table 2**)  Chemical composition of pomegranate peel powder (% on dry weight basis)DMCPEECFAshTPTFAA
Genes (5): CFTR CP DMPK TEAD1 TF
